Paper: PMC11734936 (part 2 of 2)
Source: Rummagene, which extracts columns of genes from supplementary tables. Genes are given as human symbols even where the study used another organism, and not in the table's order.

Column: pone.0316584.s003.xlsx-S3-Unnamed_1
Genes (1160): A1CF AADAC ABAT ABCA6 ABCA8 ABCA9 ABCB1 ABCB11 ABCC2 ABCG2 ABLIM2 ACADS ACAT1 ACE2 ACHE ACOT11 ACOT4 ACOT8 ACOX1 ACOX2 ACR ACSF2 ACSS2 ACVR1C ADAM8 ADGRA3 ADGRL3 ADGRV1 ADH1B ADH1C ADH6 ADIRF ADRA1B ADSS1 AFG1L AGFG2 AGMAT AGMO AGTR1 AGXT2 AHCYL2 AIFM3 AKAP13 AKAP19 AKAP7 AKR1B10 AKR1C3 ALDH1A3 ALDH5A1 ALDOC ALKAL2 AMN AMN1 AMPD1 AMY1A AMY2B ANGPTL1 ANK3 ANKH ANKRD30A ANKRD40CL ANKRD9 ANKS1B ANKZF1 ANO5 ANPEP ANXA13 AP3S2 APOA1 APOA4 APOB APOBEC3B APOC3 APPL2 AQP11 AQP12A AQP7 AQP8 ARG2 ARHGAP35 ARHGAP42 ARHGAP44 ARHGEF37 ARK2C ARL3 ARRDC4 ASAP3 ASB13 ASB5 ASPA ASXL2 ATAD1 ATP1A2 ATP23 ATP2A2 ATP2C2 ATP5MC3 ATP6V0D2 B3GALT5 B3GNT7 B4GALNT2 BAG1 BCHE BCL11A BCL2L10 BCL2L15 BDH1 BEST2 BEST4 BHLHE41 BMP3 BMP5 BMP8B BRD3 BRINP3 BSG BTG3 BTNL3 BTNL8 BTRC C11orf52 C17orf78 C1QBP C1QTNF7 C1orf115 C1orf210 C2orf42 C6 C6orf136 C7 CA1 CA12 CA2 CA7 CACNA2D3 CACNA2D4 CACNB2 CADM2 CALY CAMK1D CAMK2B CAMK2N1 CAPN13 CAPN3 CAPN9 CASZ1 CBS CCBE1 CCDC102A CCDC127 CCDC183 CCL13 CCL23 CCNJL CCNL2 CD160 CD163L1 CD177 CD207 CD302 CD36 CD6 CDC14A CDH23 CDHR1 CDHR5 CDK20 CDK5RAP2 CDKN2B CDO1 CDPF1 CDX2 CEACAM7 CELF1 CELF2 CENPV CEP126 CES2 CES3 CGNL1 CHAD CHGA CHL1 CHN2 CHP2 CHPT1 CHRDL1 CHRM2 CHRNA1 CHST13 CHST5 CIDEA CIDEC CIPC CIZ1 CKB CLASP1 CLCNKA CLDN23 CLDN8 CLEC10A CLEC4F CLEC4G CLIC3 CLMN CLYBL CMBL CNGA1 CNKSR3 CNN1 CNNM2 CNNM4 CNPY3 CNTFR CNTN1 CNTN3 CNTN4 CNTNAP2 COBL COG7 COLEC12 COX19 COX5A CPA6 CPB1 CPEB1 CPEB3 CPM CPNE2 CPO CPT1A CR2 CRACR2A CREB3L3 CRIP1 CROT CRY2 CSF2RB CSNK2A1 CTF1 CUBN CWH43 CXADR CYB5D1 CYBRD1 CYCS CYLD CYP1B1 CYP2B6 CYP2C19 CYP2J2 CYP2R1 CYP2S1 CYP2U1 CYP3A4 CYP4F11 CYP4F12 CYP4F2 DAAM1 DAB1 DACT2 DAO DAPK2 DAZAP2 DDC DDX11 DDX18 DDX24 DDX3Y DDX47 DDX6 DEFB1 DEPDC7 DEPTOR DES DGKB DHDH DHRS11 DISP2 DLG5 DMAC2L DMD DNAI4 DNAJB7 DNMBP DPEP1 DPH6 DPP10 DPP4 DQX1 DTNA DUS4L DYRK2 DZIP1 ECRG4 EDA EDIL3 EDN1 EDN3 EEF1A2 EFEMP1 EFHD1 EFNA1 EIF1AY EIF5 EIF5B ELANE ELAPOR1 ELMO2 EMC1 ENPEP ENPP1 ENPP3 ENTPD2 ENTPD5 ENTREP2 EPB41L1 EPB41L4B EPB41L5 EPHA3 EPHA6 EPHA7 EPHX2 EPN3 ERAP1 ERBB3 ERCC8 ERLN ESPN ETFDH ETNK1 EWSR1 EXPH5 EYA2 EZR F13A1 FABP2 FABP6 FAM151A FAM162A FAM178B FAM181B FBRSL1 FBXL18 FBXL22 FBXO17 FCER1A FCF1 FGF19 FGF9 FGFR2 FGFR3 FLVCR1 FLVCR2 FMO1 FMO4 FMO5 FN1 FOXP2 FRA10AC1 FRAS1 FREM2 FRMD1 FRZB FSIP1 FSIP2 FXYD3 FZD5 FZD7 G6PC1 GABRA2 GABRB2 GALNT12 GATA2 GATA6 GATM GBA3 GCG GCNT2 GCNT4 GCOM1 GDA GDE1 GDPD2 GFRA1 GFRA2 GHR GIPC2 GLB1L2 GLDN GLIS2 GLOD5 GLTP GNAO1 GNG4 GNG7 GNLY GNPDA2 GOLT1A GPM6B GPNMB GPR15LG GPR160 GPR37L1 GRAMD1C GRIA3 GRIK2 GRP GRSF1 GRTP1 GSTA1 GSTA2 GSTM3 GSTM4 GSTO2 GTF3C1 GUCA2A GUCA2B GXYLT2 GZMA GZMK H2AC8 HACD1 HAND1 HAPLN1 HAVCR1 HAVCR2 HBP1 HDC HEPACAM2 HERC4 HHIP HHLA2 HIF3A HIGD1A HINT3 HLF HMBOX1 HMGA2 HMGCS2 HMGXB4 HNF1B HNF4A HNF4G HNRNPH1 HNRNPU HOMER2 HOXA13 HOXA2 HOXA3 HOXA5 HOXA6 HOXA9 HOXB13 HOXD10 HOXD13 HPCAL1 HPGD HR HRCT1 HSD11B2 HSD17B2 HSD17B6 HSD3B1 HSD3B2 HSP90AA1 HSPB3 HSPB6 HSPB8 HSPH1 HTR2A HUS1 ICE2 IFT57 IGDCC3 IGFBP3 IGFL3 IGSF3 IGSF5 IGSF9 IHH IL11RA IL1R2 IL1RAPL1 ILF3 IMPA2 INPP5J INSL5 INSM1 INSR IQCN ISL1 ISX ITPRID2 IYD JAG1 JAK1 KANK4 KCNAB1 KCNH2 KCNH6 KCNJ13 KCNJ2 KCNJ3 KCNK5 KCNMB1 KCNN2 KCTD12 KDM2A KDM4C KDM5D KHK KIF16B KIF1A KIF5A KIF5B KIF5C KIR2DS2 KIR2DS4 KIR3DL2 KIR3DS1 KLB KLF16 KLF6 KLHL13 KLK1 KLK3 KLRC3 KLRF1 KMT2A KNDC1 KRI1 KRT12 LAD1 LAMA1 LANCL3 LARP6 LCN15 LDHD LEAP2 LGALS2 LGI4 LGR5 LIAT1 LIN7A LIPA LIPC LMO3 LMTK1 LNPK LPAR4 LPCAT4 LRAT LRATD1 LRCH2 LRRC19 LRRC31 LRRC3B LRRC75A LRRN2 LRRTM4 LSM11 LSM4 LSP1 LTBP3 LUZP2 LY6H LYPD8 MAB21L4 MACROD1 MAGI1 MAGI3 MAL MAMDC2 MAOA MAOB MAP7D2 MAPK4 MAPT MARK2 MARVELD3 MAST2 MATN2 MB MCOLN2 MCRIP2 ME3 MED13L MED30 MEIS2 MEP1A MEP1B METTL16 METTL24 MFAP5 MGAM MGAT4B MGLL MIER3 MIS18BP1 MME MMP28 MN1 MOBP MOCS1 MOCS2 MOGAT2 MORC2 MPHOSPH9 MPL MPP2 MPP7 MPPE1 MROH7 MRPL27 MRPL35 MRPL4 MRPS30 MS4A10 MS4A12 MS4A7 MS4A8 MSI1 MSRB3 MT1A MT1F MT1G MT1H MT1M MT1X MTMR11 MUC12 MUC20 MVB12B MXI1 MYCBP2 MYH11 MYL3 MYLIP MYO1A MYO1D MYOCD MYOM1 MYOM2 NAAA NAALADL1 NAGA NAT2 NAT8 NBEA NBEAL1 NBPF1 NCR3 NCR3LG1 NDNF NDRG4 NDUFC1 NEDD4L NEGR1 NELL2 NETO2 NEURL1B NEUROD1 NEXMIF NFIA NGB NHEJ1 NHERF4 NIPAL1 NKD2 NKTR NLGN1 NLGN4X NLN NMT1 NNAT NOVA1 NPAS4 NPRL2 NPTX1 NPY NPY1R NR1H4 NR3C2 NR5A2 NRXN2 NTRK2 NTRK3 NTS NXPE1 NXPE4 OAF OAS2 OGN OMD OPA1 OPN3 OR4F3 OSBPL11 OSBPL1A OSR1 OSR2 OTC OTOP2 OVOL1 P2RY1 PACS1 PADI2 PAK1IP1 PANK1 PAPSS2 PAQR5 PBLD PBXIP1 PCDH19 PCDH20 PCDH7 PCDH9 PCK1 PCSK1N PCYOX1 PDCD4 PDE1A PDE4C PDE6A PDGFD PDK2 PDK4 PDZK1 PDZRN3 PDZRN4 PENK PEX11A PFKFB2 PFN2 PGAM4 PGBD5 PGM5 PHGR1 PHLDB2 PHLPP2 PHYH PIANP PIGZ PITX2 PKDCC PKIB PKLR PLA2G12B PLA2R1 PLAAT2 PLB1 PLCD1 PLCE1 PLD5 PLEKHA1 PLEKHA6 PLEKHG5 PLEKHG6 PLEKHH1 PLK5 PLP1 PLPBP PNCK PNLIPRP2 POGLUT1 POMZP3 POU2F3 PPARG PPARGC1A PPARGC1B PPID PPIL6 PPM1L PPP1CB PPP1R12A PPP1R14C PPP1R36 PPP1R3C PPP2R2B PPP2R3A PRAC1 PRAG1 PRAP1 PRDM7 PRIMA1 PRKG2 PRLR PROSER1 PRPH PRR15 PRRC2C PRXL2A PSMG4 PTCH1 PTCHD1 PTGDR PTGDR2 PTGIS PTGR1 PTN PTPDC1 PTPRF PTPRO PTPRR PUM1 PUS7 PXMP2 PXMP4 PYCARD PYY QPRT R3HDM2 RAB40B RAB5C RAB6B RAB9B RADX RAPGEFL1 RASEF RASGEF1C RASL10A RASSF10 RAVER2 RBBP6 RBKS RBM10 RBM24 RBP2 RBP4 RDH5 REEP1 REEP6 RERG RET RETREG1 RETSAT RFLNA RFX6 RGS11 RGS13 RHOBTB2 RHOU RIMKLA RIOK1 RMDN2 RND2 RNF128 RNF135 RNF144A RNF152 RNF157 RORB RPL10L RPL7L1 RPRM RPS4Y1 RPS6KA6 RPS6KB1 RRAS2 RTKN RUFY3 RUNDC3B RXRG RYR3 SAFB SAMD13 SART3 SATB2 SCD5 SCGB2A1 SCGN SCIN SCN7A SCN9A SCNN1B SCTR SCUBE2 SEC31B SECTM1 SELENBP1 SEMA3G SEMA4G SEMA5A SEMA6A SERF1A SERPINA6 SERPINB6 SETD5 SETD9 SF3A1 SFRP5 SGK2 SGPP2 SH3BGRL2 SH3RF2 SHBG SHE SIAE SIGLEC16 SLC10A2 SLC10A5 SLC13A1 SLC13A2 SLC15A1 SLC16A1 SLC16A9 SLC17A4 SLC17A8 SLC19A3 SLC1A1 SLC20A2 SLC22A23 SLC22A4 SLC22A5 SLC23A1 SLC23A3 SLC25A23 SLC25A34 SLC26A2 SLC26A3 SLC28A1 SLC28A2 SLC2A2 SLC30A10 SLC35D2 SLC35G1 SLC36A1 SLC37A2 SLC38A1 SLC38A4 SLC39A2 SLC39A4 SLC39A5 SLC3A1 SLC45A2 SLC47A1 SLC4A4 SLC51A SLC51B SLC52A3 SLC5A11 SLC5A12 SLC5A4 SLC5A9 SLC60A1 SLC67A2 SLC6A19 SLC6A4 SLC7A8 SLC7A9 SLC8A2 SLC9A2 SLC9A3 SLITRK6 SMAP1 SMARCA4 SNAP91 SNRNP35 SNRNP70 SNX21 SNX24 SNX30 SOAT2 SORBS1 SORBS2 SOSTDC1 SOWAHA SOX10 SOX6 SPINK2 SPMIP4 SPON1 SPRY1 SRI SRSF10 SST SSTR1 SSUH2 ST6GAL2 STAP2 STBD1 STMN2 STX2 SUGCT SUGP2 SUGT1 SULT1A2 SULT2A1 SUSD2 SYNC SYNGR1 SYNM SYNPO2 SYT1 SYT4 SYTL2 TANC2 TAT TBC1D10B TBL2 TCEA3 TCEAL2 TCF21 TCF4 TCN2 TDP2 TECPR2 TEX11 THBS1 THOC7 THRB THSD4 THUMPD1 TINAG TINCR TLCD4 TLE2 TLN2 TM4SF4 TM4SF5 TM6SF2 TMCC3 TMED6 TMEM102 TMEM170B TMEM171 TMEM176A TMEM218 TMEM220 TMEM236 TMEM252 TMEM255A TMEM259 TMEM37 TMEM38B TMEM63C TMEM72 TMEM98 TMIGD1 TMT1B TNFRSF11A TNFRSF25 TNNC1 TNNC2 TNPO3 TOP3B TPH1 TPM2 TPPP TPPP3 TRA2A TRABD2A TREH TRHDE TRIL TRIM36 TRMT9B TRNP1 TRPC1 TRPM6 TRPV3 TSHZ1 TSLP TSPAN6 TSPAN7 TST TTC38 TTF1 TTLL6 TTR TUBAL3 TULP3 TUSC3 TXK TXNIP UBE2D3 UBE2E3 UBE4B UBXN7 UGT1A1 UGT1A3 UGT1A6 UGT1A7 UGT1A8 UGT1A9 UGT2A3 UGT2B15 UGT2B17 UNC5B UPK3B UQCR10 USP2 USP30 USP54 USP9X USP9Y VANGL2 VAV3 VDR VEGFA VEGFB VIL1 VIPR1 VLDLR VPS37D VSIG10 VSIG2 VSTM2A WBP2NL WDR72 WFDC1 WFDC2 WNK2 WNK4 WNT11 WSCD1 WTIP WWC1 XK XPNPEP2 XPO6 YAF2 YBX2 YPEL3 ZAP70 ZBTB10 ZBTB20 ZBTB49 ZBTB7C ZCCHC24 ZDHHC11 ZFHX4 ZFP3 ZFP36L2 ZFR2 ZG16 ZMAT1 ZMIZ1 ZMYND8 ZNF12 ZNF134 ZNF135 ZNF33B ZNF404 ZNF428 ZNF471 ZNF483 ZNF551 ZNF57 ZNF575 ZNF704 ZNF763 ZNF79 ZNF844 ZNF85 ZNF91 ZNRF3 ZSWIM3 ZYX

Column: pone.0316584.s003.xlsx-S4-DEGs_from_Dementia_Datasets
Genes (781): A2ML1 ABCB6 ABCC11 ABI2 ABTB2 ACAT1 ACSBG1 ACTR3C ADAMTS13 ADCYAP1R1 ADGRF5 AEBP1 AGFG2 AGTR1 AGXT AHNAK AKR1C4 AKT2 ALDH1L1 ALDH4A1 ALDOB ALK ALOX12 ALS2 ANGPTL1 ANKFN1 ANKIB1 ANKRD1 ANKRD13C ANKRD29 ANKRD36 ANKUB1 AP1S3 AP2A1 AP4E1 APLNR APOA5 APOBEC3G AQP10 AREL1 ARG1 ARHGAP11A ARHGAP19 ARHGAP29 ARHGEF10 ARID5B ARMCX6 ARPP21 ARSJ ASCL1 ATAT1 ATP11A ATP2B2 ATP9B AVPR1A AVPR2 AZU1 B3GALNT1 B3GALT1 B3GNT9 BAIAP2L2 BCAM BCL2L14 BEGAIN BGN BIRC5 BIVM BMP2 BNC1 BRCA1 C10orf53 C17orf78 C1QTNF5 C21orf58 C3 C3orf70 CABP4 CACNA1E CACNG2 CACNG8 CADM3 CADPS CASKIN1 CASP2 CATSPERE CATSPERG CCDC121 CCDC13 CCDC60 CCDC7 CCN4 CCNB2 CD163L1 CD1B CD24 CD38 CD3D CD44 CD72 CD79B CDC42BPA CDH1 CDH8 CDK15 CDX4 CEBPB CELF1 CEP41 CERS3 CFAP46 CFAP53 CFAP95 CHDH CHIT1 CHRM2 CHRM3 CHRNA3 CIMIP2B CLCN4 CLCN7 CLDN18 CLDN3 CLDN8 CLRN3 CLU CNGA1 CNOT4 CNTROB COL12A1 COL14A1 COLEC12 COMMD8 COMP COMT COPZ2 CP CPD CPT1A CR1 CREBBP CREG2 CREM CRHR1 CRMP1 CSF2RA CST4 CTSV CTTN CTU2 CTXN3 CXCL11 CXCL14 CXCL3 CXCL5 CXCR2 CXCR4 CYB5R5 CYP2A13 CYP2B6 CYP2D6 CYP3A4 CYP4F12 CYP4X1 CYYR1 DACT2 DAZAP2 DCDC2 DCN DDX3Y DDX54 DEFA5 DHRS12 DIRAS1 DLC1 DLGAP5 DLX2 DMRT1 DNAAF8 DNAH9 DNAI4 DOCK3 DOCK6 DPPA5 DPT DRP2 DUSP1 ECE1 ECM2 EEPD1 EFHD1 EFNA2 EFNA4 EFS EGF EGLN2 ELAVL4 ELF3 ELF5 ELK3 ELOVL7 EML2 EML5 EMP2 EMX1 EPB41 EPB41L5 EPDR1 EPHB2 EPN3 EPYC ERC1 ERF ERMAP ETFBKMT EXOC7 F2R F2RL1 F2RL3 F9 FAM131A FAM170B FAM81B FCN2 FERMT2 FEZ2 FGD2 FGD5 FGF20 FGFR4 FITM2 FLT3LG FMN2 FOLR3 FOXO3 FOXO4 FREM1 FRMD4B FRRS1L FSHR FSIP2 FSTL1 FSTL4 GABRB3 GAD2 GAL3ST1 GALNT15 GALR2 GAREM2 GATA3 GATA5 GC GCK GDF11 GFAP GFOD2 GGA1 GINS3 GIPC3 GJA10 GJC1 GLB1L3 GLI3 GLS2 GMPR GNAI1 GNG11 GNGT1 GPD1 GPD2 GPR107 GPR137 GPR161 GPRC5C GPX8 GRAP GRB14 GREB1 GRIP2 GRM1 GSG1 GTSE1 GTSF1L GUCA1A H3C11 HEBP2 HEMK2 HEY1 HGS HHLA2 HIF3A HIGD1B HIP1 HLA-DRB4 HNF1A HNMT HNRNPAB HOXB1 HOXB9 HOXD8 HPGD HPSE2 HPX HS3ST1 HSD17B12 HTATIP2 HTR4 HUS1B ID4 IDS IFIH1 IFITM10 IFNA2 IFNA8 IFNL2 IFNW1 IGF1 IL10 IL19 IL9R IMPG2 INCENP INF2 INHBA INO80D INS-IGF2 INTS4 IQCK IQSEC2 ITGB1 ITGB3 ITGB4 JRK KANK3 KAZN KCND2 KCNE4 KCNH4 KCNH5 KCNK7 KCNMA1 KCNMB2 KCNQ1 KCNS1 KCTD1 KHDRBS3 KIAA0513 KIF16B KIF25 KIF6 KLC3 KLF4 KLHL4 KLK2 KLK5 KLRB1 KNDC1 KRTAP9-3 KY KYAT1 KYNU LARP6 LCAT LCN1 LGALS12 LGALSL LIFR LILRA4 LMCD1 LMLN LRAT LRIT1 LRRC3B LRRC4 LRRC56 LRRN2 LTB4R LTF LTK LY6D LYPD8 MACROH2A1 MAMLD1 MAP2K7 MAPK8IP3 MAPRE3 MASP1 MBP MCF2L MEDAG MEOX2 MESP1 MGAT4C MGST1 MIPOL1 MMAA MMP16 MMP28 MOBP MOG MOS MRPS12 MS4A3 MSH5 MSN MSRA MTUS2 MUC1 MUC3A MUC6 MVK MYBL1 MYCN MYCT1 MYH10 MYH11 MYH3 MYH7B MYL4 MYLK MYO7B MYOM1 MYRF NCALD NCAPH2 NDNF NDUFB10 NEB NEU3 NF2 NFASC NFATC1 NKAIN4 NKTR NLN NNAT NOVA1 NOX1 NPAT NR5A2 NRIP2 NRK NRP2 NSD3 NTN5 NTNG1 NTS NUDC NWD1 OGFOD3 OLFM1 OLFML1 ONECUT1 OPLAH OPRD1 OPRM1 OR10H3 OR2B2 OR4D1 OTUB1 OVOL2 P2RY10 PABPC4L PAFAH1B2 PAGE5 PAK4 PANX2 PAPLN PAPOLG PAPPA PARD6B PAX2 PAX3 PAX6 PAX8 PBX1 PBXIP1 PCDH12 PCDH15 PCDHB1 PCDHB3 PCDHGA8 PCMT1 PCNX3 PCSK6 PCYT1B PDCD6 PDE12 PDE1C PDE5A PDE7B PDGFA PDLIM7 PEAR1 PELI3 PFKFB4 PHKG2 PIH1D2 PIK3R4 PKN3 PKP1 PKP4 PLA2G1B PLA2G5 PLA2R1 PLB1 PLCE1 PLEKHG2 PLIN5 PLPP3 PLXNA3 PMP2 PNMA6A POC1A PODN POF1B POLN POSTN POU2F3 PPEF1 PPIP5K1 PPP1CB PPP1R1B PRAMEF10 PRCP PRKDC PRKG1 PRLH PRLHR PRPH PRPSAP1 PRR35 PSD4 PSMB1 PSMD5 PTAFR PTCRA PTPN1 PTPRG PUM3 PZP QSOX1 RAB1A RAB27B RAB40C RAB4B RAB7A RABGAP1L RAC1 RAD21L1 RAD51B RAG2 RANBP17 RAPGEF5 RAPH1 RAPSN RASEF RASL11B RASSF8 RBL1 RBM43 RBMS3 RBP3 RBPMS2 RCAN3 RCC1L RCVRN RDH13 REV1 RFPL1 RFX4 RIMBP2 RIMKLA RIN3 RNASE1 RND2 ROPN1B ROR1 RPA2 RPL13 RPL23 RPL24 RPL31 RPL37A RPL5 RPL6 RPL8 RPLP1 RPLP2 RPS13 RPS20 RPS24 RPS25 RPS3A RPS4Y1 RPS6KA6 RREB1 RTP3 RUNDC3A RUNX3 SAGE1 SAMD9 SARM1 SATB2 SCEL SCGB2A1 SCLY SCN2B SCNN1D SDC1 SEC14L2 SEMA5A SEMA6D SERP2 SERPINA7 SETD3 SF3A2 SFTPB SGCD SH2D4A SH3TC2 SHCBP1L SHROOM3 SI SIK1 SLC14A1 SLC16A5 SLC17A4 SLC17A8 SLC22A23 SLC22A8 SLC24A3 SLC25A27 SLC25A46 SLC2A1 SLC35D3 SLC39A12 SLC39A5 SLC39A8 SLC44A4 SLC47A1 SLC4A1 SLC4A11 SLC4A7 SLC4A9 SLC6A11 SLC6A19 SLC6A8 SLC7A11 SLC9C2 SLFN12 SMAD6 SMARCA4 SMARCD3 SMTN SNCA SNRPB2 SNX25 SOBP SOCS1 SORBS2 SOX3 SOX6 SOX9 SP110 SPA17 SPACA3 SPACA6 SPACA9 SPATA17 SPATA22 SPATA31C2 SPCS1 SPINK13 SPMIP2 SPRED1 SPRED2 SSH3 SSX1 ST3GAL1 ST3GAL3 ST3GAL6 STMN3 STON2 STPG1 SULT1C4 SUN1 SYN2 SYNE2 SYT12 SYTL3 TAC1 TACC1 TAFA4 TAS2R19 TAS2R7 TBL1X TBX2 TCF3 TDRP TEAD3 TEAD4 TENT5D TEX19 TFDP3 TFPI TGFB1I1 THNSL2 THRA THRSP THSD7A TLCD5 TLE1 TLK1 TMEM121B TMEM127 TMEM151B TMEM178B TMEM182 TMEM213 TMEM259 TMEM45A TMOD2 TMPRSS12 TNC TNFRSF9 TNS1 TOB2 TOP3B TOR1AIP2 TOX3 TRABD2A TRIM55 TRIM58 TRIO TRMO TRPC6 TRPM1 TSPAN2 TTLL4 TUSC3 TWIST2 TYRP1 UBE2D1 UMOD UNC13C UNC93A UTP14A VPS33A VSIG10 WASL WDR13 WFIKKN2 WWP2 WWTR1 XYLT2 YKT6 YTHDC1 ZBTB46 ZBTB7C ZDHHC17 ZFP2 ZFP28 ZGRF1 ZMYM5 ZNF135 ZNF155 ZNF292 ZNF341 ZNF385D ZNF425 ZNF524 ZNF556 ZNF621 ZNF71 ZNF732 ZNF800 ZNF821 ZNF91 ZNF92 ZNRF1 ZP1

Column: pone.0316584.s003.xlsx-S4-Unnamed_1
Genes (669): ABCA3 ABCC12 ACAN ACKR2 ACKR3 ACOT4 ACTB ACTG1 ACTL7B ACVR1B ACVRL1 ADAM22 ADAM23 ADAMTSL1 ADCK2 ADCY10 ADGRA1 ADGRF1 ADH1C ADH6 ADIG AFF3 AGAP1 AGR2 AGTR1 AHI1 AJUBA AK7 AKNAD1 AKR1C3 AKT2 ALDOA AMBRA1 AMFR ANK1 ANK2 ANKLE1 ANKRD53 ANXA10 AP1AR APOA2 AQP5 ARHGAP42 ASB10 ASPG ASXL3 ATAT1 ATF5 ATG16L1 ATR ATXN7L1 AXIN2 B3GALT1 B3GALT2 B3GNT7 B4GALT6 BEND6 BHLHE41 BICD2 BIRC5 BNC1 BNC2 BOC BPIFB6 BUB1 C11orf87 C18orf54 C1orf105 C4BPB C6orf132 C6orf52 C8orf74 CA1 CA10 CA6 CA8 CABP1 CACNA1B CACNG3 CACNG4 CALB1 CALML5 CAMK1G CAMK2N1 CAP1 CAPRIN2 CARS2 CASD1 CBY2 CCDC197 CCDC93 CCHCR1 CCK CCKAR CCL16 CCNY CDC20 CDC42 CDC6 CDK13 CDK6 CDKN2D CDR2L CENPI CEP152 CEP70 CEP95 CFAP221 CHD5 CHDH CHRNA4 CITED1 CNBD1 CNBD2 CNOT6L CNR1 COCH COL1A2 COL5A2 COLEC10 CRNN CSMD2 CSPG4 CSPG5 CSRP2 CST6 CTTN CUEDC1 CXADR CXCL17 CYB561 CYP2C9 CYP2E1 CYP2U1 CYP3A5 CYTH3 DAB2IP DACH1 DACT3 DBF4B DCAF15 DCLK1 DDX21 DDX5 DENND2A DENND5B DEPP1 DERL3 DIMT1 DIO2 DLGAP3 DMAC2L DNAH6 DNAJC5G DNASE1 DNHD1 DNMBP DPP6 DPY19L2 DRC11 DRC2 DSEL DTWD1 DUS4L DUSP4 DYNC1LI2 E2F5 EDNRB EEPD1 EFCAB6 EFHD2 EFNA5 EIF1AY EIF2S3 EIF4G2 ELAVL2 EMP2 ENPP1 ENTPD5 EPO EPPK1 EPS8L2 ERBB3 ERG28 ESR2 EXOSC2 EYA3 EYA4 F9 FADS2 FAM114A1 FAM133A FAM149B1 FAM161A FAM78B FAM90A1 FAR2 FBF1 FBH1 FBXW10B FEZ1 FFAR4 FGF12 FGF22 FKBP15 FLACC1 FN1 FOXD3 FOXI1 FOXN1 FOXP2 FOXP3 FOXR1 FRMD5 FRMPD4 FRYL FSIP1 FXYD1 G3BP1 G3BP2 GABBR2 GABRA1 GABRA2 GABRA5 GABRP GAD1 GALE GALP GATAD2A GATM GCAT GDAP1 GHRHR GIPC3 GJB2 GNAS GOT1 GPD2 GPR108 GPR22 GPR26 GPR39 GPRC5B GPRIN2 GRIK2 GRIN1 GSTA3 GSTT1 GSTZ1 H1-3 H2BC15 HAAO HAP1 HBB HCFC1R1 HCRT HERPUD1 HHIPL1 HINT3 HIPK2 HJURP HLA-DQA1 HMGB2 HMGN1 HNF4A HNRNPL HNRNPM HORMAD2 HOXD13 HOXD4 HPCA HPF1 HSF2BP HSPB2 HTR2A HTR6 HYAL4 IFT38 IGF1 IL12B IL17A IL26 IL36A IL36B IL6ST INPP5B INTS1 INTS14 IQUB IRGM ITFG1 ITGB1 ITGB2 ITGBL1 IZUMO4 JCAD JMJD1C JPH2 JPH3 JUN KCNAB1 KCNK1 KCNQ5 KCTD1 KDM4D KDM5D KIAA1328 KIAA1549 KIF17 KLF9 KLHDC4 KLRG2 KRABD3 KRT13 KRT27 LAMA3 LAMA4 LAMB4 LARP1B LAT2 LGR4 LGSN LILRA5 LIPI LMF1 LMO3 LOC102724250 LPA LRAT LRFN5 LRP4 LRP5 LRRC31 LRRC8E M1AP MAGEC2 MAL2 MAP1B MAP1LC3B2 MAPRE3 MATR3 MBOAT7 MCTP1 MDGA1 MDH1B MEAK7 MET MEX3B MIA2 MICAL3 MMP11 MMP14 MMP28 MPPED1 MPV17 MRGPRX1 MRGPRX2 MROH1 MRPL12 MRPS12 MRS2 MTHFD2 MTMR1 MTRF1 MUC13 MUC20 MUC4 MVK MXRA7 MXRA8 MYO7B NAT14 NAV1 NDST4 NDUFA1 NDUFA10 NEFL NELL1 NES NEU3 NFIX NHSL3 NLGN4X NOL6 NPC1L1 NPNT NPTX2 NR5A2 NRXN1 NTN4 NTRK1 NUP54 NUP93 NXPH1 OGFOD1 OR1J4 OR2K2 OR5P2 OR7A5 OTUB2 P2RX6 PACSIN1 PAPPA PAQR5 PATJ PCDH7 PCGF3 PCSK1 PDC PDCD4 PDE4A PDE4D PDLIM4 PDP2 PEBP4 PER2 PGK1 PGM5 PHKA1 PHOX2B PHYHIP PIERCE2 PIEZO2 PIGL PIK3R2 PIK3R4 PIP5K1B PITHD1 PKD1L2 PLA2G15 PLA2R1 PLCE1 PLEKHA3 PLEKHB1 PLEKHN1 PLTP PLXNB1 PMEPA1 PMS1 PNPLA5 POLR3E POLR3G POMGNT1 POTEM POU3F2 POU5F1B PPARA PPARGC1B PPM1K PPP1R11 PPP1R3C PPP2R2C PRDM12 PREX2 PRLR PRMT8 PROCR PRP4K PRRT1 PRSS27 PSMD4 PTCHD1 PTGER3 PTHLH PTPN3 PTPN5 PTPRN2 PYGO1 QTRT2 RAB3B RAB3C RAB3IP RAE1 RANBP3L RAP2A RARRES1 RASEF RASGEF1C RBFA RBP3 RCBTB2 RDM1 RECQL5 REDIC1 REG3G RERG RFK RFXAP RGCC RGS12 RGS4 RGSL1 RHBDL3 RHEB RIMS2 RIPPLY1 RLN3 RNF213 RPL17 RPL26 RPL7A RPL9 RPS24 RPS29 RPS4Y1 RPS6KB2 RRAD RREB1 RS1 RTF1 RTP1 RTTN RUFY1 S100A7 S100A8 SACK1C SACK1H SCN2A SCN8A SCYL1 SDSL SELE SEMA5B SERPINA6 SERPINB13 SERTAD4 SHOX2 SLC13A1 SLC17A7 SLC18A2 SLC1A2 SLC22A31 SLC25A27 SLC25A47 SLC2A12 SLC30A7 SLC32A1 SLC33A2 SLC39A9 SLC44A3 SLC60A1 SLC6A15 SLC7A4 SLC7A8 SLCO1A2 SLCO1B1 SLN SMARCA1 SMIM21 SNAP25 SNX12 SORT1 SOX5 SP7 SP8 SPATA17 SPATA45 SPATA9 SPC25 SPON1 SPTB SPTLC3 SRD5A1 SRRM5 SST SSTR1 SSTR2 SSUH2 ST18 ST8SIA3 STAR STC2 STEAP2 STK35 STMN2 SVOP SYCP3 SYN2 SYNPR SYT1 TAC1 TAPT1 TAS2R13 TBC1D16 TBC1D31 TEDC1 TEX13B TF THRAP3 TLE1 TLL2 TLX1 TM4SF20 TMEM131 TMEM132A TMEM179 TMEM204 TMEM217 TMEM259 TMPRSS5 TNFAIP1 TNFRSF19 TNFRSF25 TNR TNRC6A TNRC6C TOM1L1 TONSL TOR1AIP2 TP63 TPD52L1 TPM1 TPSAB1 TRABD2B TRAF4 TRIM2 TRIM36 TRIM42 TRIM7 TRPM1 TSHR TSSK6 TTC22 TTLL5 TTR TXNDC2 UBR4 UBXN10 UCHL5 UCN2 UMODL1 UNC80 UPB1 USP49 USP9Y VAPB VPS35L VPS50 VSNL1 VSTM4 WDFY2 WIF1 WNT10A WNT2B WNT5A WWC1 YPEL1 ZC4H2 ZDHHC22 ZDHHC9 ZFP42 ZG16 ZKSCAN8 ZMYND11 ZNF214 ZNF233 ZNF3 ZNF391 ZNF407 ZNF414 ZNF460 ZNF519 ZNF611 ZNF71 ZNF765 ZNF771 ZNF777 ZNF81 ZNF880

Column: pone.0316584.s003.xlsx-S5-Unnamed_1; pone.0316584.s003.xlsx-S5-Unnamed_3; pone.0316584.s003.xlsx-S8-Unnamed_1; pone.0316584.s003.xlsx-S10-Unnamed_1; pone.0316584.s003.xlsx-S12-Hub_Gene-_Drug_Interaction
Genes (5): CD44 COL1A2 FN1 IGF1 POSTN

Column: pone.0316584.s003.xlsx-S6-GeneMANIA_network_of_the_Hub_Genes
Genes (25): ADAM8 CD44 COL1A1 COL1A2 COL3A1 COL5A1 COL5A2 COL6A3 FN1 HGF IGF1 IGF1R IGFBP1 IGFBP2 IGFBP3 IGFBP4 IGFBP5 IGFBP6 INSR KLK3 POSTN SELE SPARC TGFBI VCAN

Column: pone.0316584.s003.xlsx-S6-Unnamed_10
Genes (23): ADAM8 COL1A1 COL1A2 COL3A1 COL5A1 COL5A2 COL6A3 FN1 HGF IGF1 IGF1R IGFBP1 IGFBP2 IGFBP3 IGFBP4 IGFBP5 IGFBP6 INSR KLK3 SELE SPARC TGFBI VCAN

Column: pone.0316584.s003.xlsx-S6-Unnamed_11
Genes (24): ADAM8 CD44 COL1A1 COL1A2 COL3A1 COL5A1 COL5A2 COL6A3 FN1 HGF IGF1 IGF1R IGFBP1 IGFBP2 IGFBP3 IGFBP4 IGFBP5 IGFBP6 INSR KLK3 POSTN SELE SPARC TGFBI

Column: pone.0316584.s003.xlsx-S8-Hub_gene-Transcription_factor_Interaction
Genes (43): AR ATF2 BRCA1 CDX1 CEBPA CEBPZ CIITA CTNNB1 EGR1 EP300 FLI1 HDAC1 HDAC2 HMGA1 IKBKB KLF11 KLF8 MYB MYCN NCOR1 NCOR2 NFKB1 OTX2 PARP1 RB1 RELA RFX1 RFX5 SIRT1 SMARCA1 SMARCA4 SMARCB1 SNAI1 SNAI2 SOX17 SP1 STAT5B STAT6 TCF4 TWIST1 TWIST2 WT1 YY1

Column: pone.0316584.s003.xlsx-S9-Unnamed_1
Genes (9): CEBPA EP300 HDAC1 HDAC2 NFKB1 RELA TWIST1 TWIST2 YY1
